Gene lists read by software from the paper's tables and supplementary files (Rummagene). Names were converted to human gene symbols, whatever the organism studied; row order is not kept.

Genes (7): GCLC, TCF7L1, TXNRD1, HMOX1, GCLM, NQO1, ME1
Column: gmz015.nxml--Gene
Caption: Table **1**  Sequence of primers used in this studyTCF7L1ReverseHMOX1ME1Keap1NRF2GCLCGCLMTXNRD1NQO1β-actin

Paper: PMC6460344
